Gene lists read by software from the paper's tables and supplementary files (Rummagene). Names were converted to human gene symbols, whatever the organism studied; row order is not kept.

Genes (92): ROCK1, BRCA1, PPP2R1B, ALOX5, RELN, CTDSPL2, COL4A1, BCL11B, SMYD3, DEK, ASAP2, SIK2, SRGAP2, AGFG1, BCL6, STOX2, PGM5, FNIP1, ADAMTS12, CDK19, PELI1, CDK5RAP2, SYK, RTN4, SOS1, RUNX1, MMRN1, LYVE1, ETS1, PCM1, ZFP36L1, IL1R1, LDLRAD4, BIRC6, JAK2, GTF2I, SOD2, CTBP2, PRKDC, ATAD2, YAP1, GJA5, ATRN, PRKCH, AGBL4, IQGAP1, ZNF609, SEMA3A, ETV6, BCL2, FERMT2, IL6ST, BRCA2, FMN1, SEMA6A, RPS6KA2, ELK3, ZNF536, PRKD1, SLC11A1, SOX5, NCAPG2, DNM2, UVRAG, RAB7A, CCNH, LCOR, LEPR, PLSCR4, NRXN1, PPARG, MLXIPL, HECTD4, DOCK9, GIGYF2, NFE2L2, CBL, SPPL3, NUS1, EGFR, CUX1, SCLT1, PAFAH1B1, HAS1, CELF1, MID1, CCDC14, CCND3, PDGFC, ERG, EZH2, CALCRL
Column: mmc1.xlsx-ST_6-Unnamed_122
Caption: Multimedia component 1

Genes (95): RELN, SAT1, NFE2L2, HIF1A, FYN, DHRS3, AGTPBP1, SNX6, FAF1, CYRIB, DYRK1A, CUL3, KDM6A, SETX, LRRK2, IRAK3, IGF1, PAK2, SEMA3A, JARID2, TSPAN5, PTPRC, COL4A2, ZNF609, MNAT1, BRIP1, FOXK2, GIT2, LDLRAD4, CAT, MYCBP2, ADIPOQ, POLA1, BCAS3, CD247, TCF7L2, RBPJ, RHOJ, HEG1, DIAPH3, FABP4, SLC1A3, USP33, ABCA1, NRP2, HNRNPU, CDKAL1, EGFR, ATAD5, CBL, RNF111, FLNB, ANLN, PHIP, PIK3C2A, BUB1B, MAP2K1, CTDSPL2, CLEC7A, RREB1, BRCA1, CCDC88A, SMG1, SPRED1, SMAD1, GRB2, STAT3, NRXN1, CCM2, HERC1, STX3, PAFAH1B1, RAP1A, CIT, TANK, APPBP2, SOD2, NRXN3, LDB2, SOS1, ANK3, PSMA1, PSEN1, MAPK10, IL6ST, FLRT2, SEMA3D, SBF2, BRCA2, SRGAP2, SSH2, EFNB2, MERTK, NUS1, PCM1
Column: mmc1.xlsx-ST_6-Unnamed_123
Caption: Multimedia component 1

Genes (93): RB1, USP9X, ACTR2, TAB2, PAFAH1B1, SEMA6A, JAK2, PCM1, TBC1D14, FUS, CAB39, FER, SORT1, CDC42SE2, MAGI2, UBE2D3, UBR5, PPARG, DIP2A, LAMA4, PREX1, NCOR1, EDA, GRIP1, BRIP1, FERMT2, DOCK10, RUNX1, DAAM1, ROCK2, ITCH, HIF1A, MERTK, RPS6KA2, SLIT3, ACVR1C, CDK5RAP2, ALOX5, SEMA3D, PAK2, LEPR, NFKBIZ, ESR1, EPAS1, PARP14, KIT, PDE4B, TCF7L2, BRCA2, HERC1, MAP2K1, HNRNPA2B1, ARIH1, CUL3, SMCHD1, PTK2B, BRWD1, PUM1, SH2B3, STOX2, ADAMTSL1, DNAJC13, VAV3, HNRNPU, PIP4K2A, ITGA9, AP3B1, KHDRBS1, MAP3K3, NRXN1, GJA5, CCDC88A, SNX6, CNOT1, SCLT1, CELF1, ITPR1, ATF6, SPPL3, FAM111A, HTT, STAT3, CUX1, ANO6, YAP1, SLC11A1, CHL1, RHOJ, PRKDC, MTSS1, LRRK2, PIEZO2, MDFIC
Column: mmc1.xlsx-ST_6-Unnamed_124
Caption: Multimedia component 1

Genes (96): EHMT1, VCAN, RPS6KA2, DYRK1A, LARP4B, PDE4B, FERMT2, GRIP1, WWTR1, IFI16, EML4, MAPK1, PRKD1, PKHD1L1, PTPN2, MID1, APOLD1, DENND1A, ERC1, SRPK2, PRKCB, BUB1B, PRKDC, SMAD1, ZNF521, COLEC12, ACVR1C, IKBKB, ITSN2, TAOK1, EGFR, CHST11, LDLRAD4, CELF1, BCKDHB, CIT, ROCK1, JARID2, ARID5B, JAK2, ANLN, MARK3, LSM14A, TCF7L2, BRIP1, ATF7IP, SPRED1, ANK3, PAK2, VAV3, CTSB, PHACTR1, KIRREL3, HNRNPA2B1, PHACTR4, TAB2, GHR, NFE2L2, KALRN, HTT, GIGYF2, RTN4, CALCRL, UVRAG, HNRNPU, LIMS1, SDCCAG8, EMP1, SIPA1L3, SEMA3A, CDH11, NAIP, HEG1, RNF111, CPQ, ALOX5, PSEN1, CAMK1D, SOS2, CAPZB, CDK5RAP2, FANCI, ADAMTS12, SIK2, ZBTB20, PARP14, WWC1, PARVA, NRXN3, SEMA6A, EYA2, KIT, DNM2, UBR5, MGAT5, NRXN1
Column: mmc1.xlsx-ST_6-Unnamed_125
Caption: Multimedia component 1

Genes (89): MNAT1, SLC1A3, ETS1, RASA1, PSEN1, PRKCH, AP3B1, PHACTR2, CLEC2D, ASPM, BRWD1, ROR2, SPPL3, TAOK3, ATM, GHR, IGF1, ROCK2, ECE1, MCTP1, SEMA3D, ACTN1, DENND4C, RAB10, ERG, MSR1, SEMA3A, TSPAN5, SORCS1, ELF2, CBFB, PKN2, ITLN1, SETX, ASTN2, RELN, IKBKB, ESR1, MAPK1, WWOX, DYM, NRXN3, LCOR, CLEC7A, CIT, NFE2L2, SYK, LRRK2, MACF1, CREBBP, MAPK14, NRXN1, ZEB2, PTPN2, TAB2, IFI16, YAP1, FOXO1, IQGAP1, FNIP1, CAB39, PTK2B, DIP2B, ABCA1, RTN3, SOS1, PDGFC, CHD2, HIF1A, PHIP, ADIPOQ, HNRNPA2B1, TAOK1, EHMT1, CCM2, PDE4B, STX3, NCAM2, BCL2, SMAD1, PARVA, ATR, ITPR1, HTT, ZNF521, UBR2, SPG11, JARID2, NFKB1
Column: mmc1.xlsx-ST_6-Unnamed_126
Caption: Multimedia component 1

Genes (92): IFI16, PTPN2, LSM14A, EYA2, BUB1B, PHKB, CHL1, FYN, APOLD1, YAP1, BACH1, CBL, STX7, AFG2A, FERMT2, DISC1, HNRNPU, PHIP, ADAMTSL1, IGF1, SAMSN1, ADRA1A, PDE3B, SRGAP2, TAOK1, MAPK14, CAMK1D, SOD2, ATRN, EIF4G3, USP15, HERC4, CNOT1, EXT1, RAP1A, VAV3, DGKD, CUX1, LDLRAD4, CTBP2, PREX1, FLNB, SORT1, ZNF609, CLEC7A, PTBP3, TSPAN5, MTSS1, FOXK2, MAP2K1, TBC1D14, EPC2, TCF7L2, DYRK1A, BNIP3L, TAOK3, RBM47, MMRN1, MAGI2, B2M, RAB10, ANO6, CIT, IRAK3, NFKBIZ, MTMR3, PTPRC, ITSN2, MECOM, NRXN1, EMCN, IQGAP1, AGTPBP1, CGNL1, RTN4, XKR4, KDM2A, SEMA6A, FER, LIPE, CLASP1, RHOJ, IKBKB, STAT3, ARHGAP11B, PHACTR4, SEMA3D, MAPK8, DOCK10, PRKCA, ARHGAP15, RHOBTB3
Column: mmc1.xlsx-ST_6-Unnamed_127
Caption: Multimedia component 1

Genes (92): TAB2, RBPJ, CRIM1, ALOX5, SOX5, PRKD1, ZBTB20, NCOR1, KIRREL3, CDH11, SEMA6A, PRKCA, DOCK2, PTK2B, IKBKB, TAOK1, KIT, CREBBP, NSMCE2, NRXN3, ARHGAP18, NIPBL, MAGI2, IGF1, CLASP1, EZH2, BRCA2, CUL3, BARD1, UBE2K, UBE2D3, PSEN1, SPG11, EHMT1, EPC2, USP9X, AGBL4, STARD13, MYH9, GRIP1, TSPAN5, YAP1, FUS, IQSEC1, BCAS3, PLXNA4, BCL11B, IL6ST, EXT1, MAPK1, IRAK3, RB1, MAPK10, TAOK3, ARHGAP15, CCDC88A, PIK3R5, RAB7A, PHKB, MAPK8, NFAT5, ARID5B, NFE2L2, IQGAP1, LRRK2, ROCK2, BMP2K, CAT, CNOT1, FERMT2, SMAD1, VAV3, DNM2, CBFB, NAIP, MCTP1, IKZF1, MAP3K2, ATM, SH2B3, SLC1A3, FNBP1, KDM3B, CPQ, ASPM, PI4KA, GJA5, RPS6KA2, CAB39, CTDSPL2, SKAP1, ITCH
Column: mmc1.xlsx-ST_6-Unnamed_128
Caption: Multimedia component 1

Genes (93): RUNX1, NCOR2, CPVL, HSPG2, NSF, RBPJ, USP9X, CTBP2, ASPH, FAF1, VAV3, IL6ST, WAC, SRGAP2, ECE1, WWOX, CDC27, BAZ1A, RBFOX1, UBE2K, LSM14A, PTPN2, CAMK1D, BRIP1, SEMA3A, SNX9, IQGAP2, LGR4, TAOK3, UBR2, LEPR, CUL3, BCL2, EZH2, IQSEC1, SMCHD1, ROCK1, ACTR2, TAOK1, NCAM2, CBL, EPB41L3, MAPK1, TSPAN5, PRKCA, WWC1, DOCK8, CSAD, ATM, ARHGAP15, PPP3R1, SLIT3, IQGAP1, KIT, ETV6, MLXIPL, CNTRL, ATRN, SMYD3, PIK3R5, PHACTR1, RCOR1, PAFAH1B1, CREBBP, FYN, PLIN1, MAPK14, PDE4D, ROR2, GIGYF2, MECOM, ATXN1, PTK2B, CCND3, PTPRF, ITCH, JAK2, ARID2, KDM6A, PRKD1, PI4KA, BMP2K, MAGI2, NRP2, HEG1, KCNIP2, GHR, RAP1A, SMAD1, SLC11A1, FER, SOS1, DGKD
Column: mmc1.xlsx-ST_6-Unnamed_129
Caption: Multimedia component 1

Genes (91): BIRC6, CR1, CBFB, USP9X, MAPK1, DENND4C, ROR2, KIT, SAMHD1, IQGAP2, FERMT2, SUZ12, IL6ST, IRAK3, LRBA, MYH9, CTBP2, RNF149, LGR4, PTPRS, RIN3, WWTR1, ASH1L, WWOX, FANCI, ZDHHC14, PECAM1, BCL2, IL18R1, TCF7L2, ITPR1, STAT4, LPL, CD247, MAPK8, ACER3, CDK19, ROCK1, EXT1, EPC2, NFE2L2, PRKD1, RNF115, VAV3, USP15, JAK2, UBR5, CAMK1D, HECTD1, MAPK14, SNX6, ACVR1C, NUS1, MNAT1, CUL3, RAP1A, STAT3, RAPGEF6, PIK3R5, B2M, PAK2, CRIM1, TAOK3, PKN2, KLHL2, DMXL1, SEMA3D, IRS2, GRB2, EGFR, CCND3, JARID2, DYRK1A, CCDC88A, FMN1, STOX2, PIEZO2, FAF1, BRCA2, NRXN1, SIPA1L1, PPARG, TBCK, WAC, CTIF, SMYD3, AFF1, PPP6R2, ZFAND6, CTDSPL2, ATM
Column: mmc1.xlsx-ST_6-Unnamed_130
Caption: Multimedia component 1

Genes (89): EZH2, JARID2, ROR2, MERTK, MVB12B, CUL3, PSMA1, RB1, SETX, BRCA1, ST6GAL1, ROCK1, BRIP1, STX3, RPS6KA3, ITCH, DECR1, HIP1, ASPM, XPO1, ETS1, MAPK8, HP1BP3, KDM2A, RUNX1, VAV3, STAT3, IL6ST, YAP1, ITSN2, MAPK14, USP33, CBFB, UBR5, DMXL2, EDA, WWTR1, PPARG, CCND3, NCOR1, PIK3C2B, LIMS1, BCL11B, TACC3, ATM, CBL, KNTC1, FBXL5, PHIP, CGNL1, PIP4K2A, LEPR, ARHGAP15, FANCI, XRCC5, KIT, PKN2, EGFR, PPP6R3, RREB1, CD247, PAFAH1B1, PCM1, CDK5RAP2, CDC27, HIF1A, AGTPBP1, IGF1, PKHD1L1, DIP2A, PPP3R1, ATG7, LAMA4, PXDN, ADAMTS12, PHACTR1, CREBBP, BCL6, CTDSPL2, EXT1, SPRED1, SPPL3, NKAIN2, TBL1XR1, NRXN3, FER, DGKD, LDLRAD4, SEMA6A
Column: mmc1.xlsx-ST_6-Unnamed_131
Caption: Multimedia component 1

Genes (87): DNAJC5, CUX1, PPP2R5C, ACSL1, ALOX5, RCOR1, ZNF521, IFI16, HPGDS, FYN, STXBP5, XRCC5, MCTP1, CELF1, HIF1A, CRIM1, MYO9B, JAK2, PRKAR2B, CD247, PREX1, PDE4B, BRCA2, DENND1A, PTPRF, SOD2, MAPKAP1, CDK19, ATAD5, SMAD1, CDC42SE2, PRKD1, SPRED1, NRXN1, LIMA1, KDM3B, FBXL5, LRRK2, PDE3B, PLCG2, LEPR, CSGALNACT2, PDE4D, RREB1, SH2B3, RNF213, DNM2, EGFR, DIP2B, CCDC88A, TAOK1, ESR1, SYK, KHDRBS1, LDB2, ITLN1, CDKAL1, DOCK11, PAK2, PPP3R1, RASA1, HNRNPU, UBE2K, CAMK1D, TAB2, PRKCB, PIK3C2A, ATM, MNAT1, ECHDC1, FNIP1, ZNF536, ADIPOQ, EZH2, MYH11, LGR4, PPP6R2, ATXN1, FARP1, PSEN1, MTSS1, CUL3, YAP1, PLSCR4, UVRAG, IQSEC1, MAPK8
Column: mmc1.xlsx-ST_6-Unnamed_132
Caption: Multimedia component 1

Genes (88): CTDSPL2, PRKCH, PRIM2, MEST, ROCK2, ATF6, DISC1, BRIP1, JARID2, FERMT2, MECOM, PKN2, FER, LRRK2, B2M, PTPRE, EDA, USP15, ANK3, HIF1A, LSM14A, ADRA1A, CLEC7A, IRS2, CDK5RAP2, MTDH, PIK3C2A, SNX6, DENND4C, NRXN1, DOCK8, ARHGAP15, FBXO11, TAOK3, DNM2, SLC11A1, SLIT3, PIP4K2A, SYTL3, PTPRS, PPP6R2, IL6ST, ECHDC2, XRN1, MLLT10, MAPKAP1, ROR2, ROCK1, SDCCAG8, PLXNA2, PPP6R3, PARVA, LARP4B, FOXK2, FAF1, AP3B1, MAGI2, DENND1A, CCM2, PTK2B, NAIP, IKBKB, STAT3, ZSWIM6, NFE2L2, SYK, KDM6A, LEPR, TAOK1, PARP14, CELF1, ANO6, CBFB, MAN2A1, CDC42SE2, NUS1, CHST11, WWTR1, ATF7IP, PECAM1, ACVR1C, KIT, STOX2, PRKCB, FGD4, DYM, PLIN5, GRIP1
Column: mmc1.xlsx-ST_6-Unnamed_133
Caption: Multimedia component 1

Genes (87): CELF1, IL1R1, RAB7A, CUL3, NFKB1, ATR, DENND4C, RREB1, STX3, MAGI2, BCL11B, PLXNA4, ZFP36L1, DOCK10, NRXN1, PDE4B, SH3PXD2B, ATP2B1, TAOK3, LRRK2, PRKDC, DGKD, ACTR2, FUS, PSEN1, FIGN, FAM13B, PRKCB, CDKAL1, PDGFC, PRKCH, ADAMTSL1, ATM, FOXO1, BRWD1, ARID1A, ARID5B, KDM6A, SOS2, CDK5RAP2, PIK3C2B, CCND3, ZBTB7C, LAMA4, CLTC, TBC1D14, PPP6R3, PRKCA, CLEC2D, PPARG, SGK3, ETV6, BCL2, RALGAPA2, CCDC88A, FMNL2, FKBP5, PRKD1, CHST11, PAFAH1B1, SMG6, PCOLCE2, DOCK11, RTN4, EMB, MELK, RNF111, USP9X, VAV3, KIT, PTPN14, MANBA, STRN3, PTPRC, ETFA, EDA, RNF115, NFATC3, IRAK3, ADIPOQ, KLHL2, CIT, TCF12, MAP2K1, MYH9, SIK2, CUX1
Column: mmc1.xlsx-ST_6-Unnamed_134
Caption: Multimedia component 1

Genes (85): CLEC2D, ADRA1A, EMB, CNOT1, BCL2, NFE2L2, SOS2, RAP1A, FRMD5, STX8, BUB1B, SPG11, CRIM1, FNIP1, PLCG2, ROR2, UBE2K, ZBTB20, PAK2, DGKD, PTK2B, ROCK2, EGFR, CYRIB, SPON1, DNM2, ARID2, CUX1, DIP2A, BMP2K, NCOR2, CELF1, GIGYF2, DOCK10, EXOC4, PELI1, ITCH, ETS1, MAP3K2, FGD4, ATXN1, PRKD1, STAB1, NFKB1, PRKDC, CLEC7A, FOXO1, PPARG, BCL6, CD247, PSEN1, RASGRP3, NKAIN2, SMC5, ZNF521, CCM2, CDH11, SAT1, EPB41L3, LDLRAD4, NFIC, BACH1, MAP2K1, AGTPBP1, IGF1, LIMA1, SMYD3, HIP1, EHMT1, USP9X, GATAD2B, WWTR1, PTPRB, SKAP1, RBM47, PRKCA, MAPK1, VSIG4, ATR, PLIN5, PRKCH, PSMA1, KHDRBS1, SNX9, PTPRC
Column: mmc1.xlsx-ST_6-Unnamed_135
Caption: Multimedia component 1

Genes (84): FNBP1, EXOC4, DOCK8, STAB1, GRB2, BMP2K, IL6ST, HIF1A, USP9X, ANK3, ATM, ECE1, ALOX5, SRGAP2, PRKD1, CLTC, JAK2, GRIP1, AGBL4, FNIP1, PRICKLE2, PCSK5, CIT, MAP3K3, PARP14, VCAN, CDK5RAP2, PHIP, PPP1R12A, MAP3K2, ABCA1, B2M, PTPRS, IL18R1, PHACTR1, CAB39, RB1, PARVA, RELN, STARD13, FYN, WAC, CDC42SE2, CEP152, PTK2B, LRRK2, NIPBL, RNF144B, SKAP1, PSEN1, EGFR, SOS1, DNM2, IRS2, GATAD2B, PLXNA2, PPARG, STIM1, RTN4, PTPRC, RBPJ, HECTD1, DYRK1A, BIRC6, BARD1, ASH1L, NUS1, MAPK14, RPS6KA3, CR1, ENTPD1, SMG1, FERMT2, EZH2, PTPRF, CAT, SMCHD1, LARP4B, SOD2, UBE2K, FCHSD2, PTPN2, DOCK10, BCL2
Column: mmc1.xlsx-ST_6-Unnamed_136
Caption: Multimedia component 1

Genes (88): FARP1, NSD1, DYRK1A, SSH2, ANKRD11, STIM1, ESR1, STK38L, ATXN1, PTK2B, ROR2, CHST11, USP15, EHMT1, CIT, SHPRH, GIT2, STAT4, RAP1A, RIN3, FNBP1, EXT1, MAPK1, PRKD1, WWTR1, BRCA1, CCNH, SKAP1, AGTPBP1, PTPN2, SOD2, FNIP1, PDE4B, MAP3K3, CELF1, FER, ATAD2, LGR4, IKZF1, VSIG4, FMN1, HIBCH, BIRC6, ACO1, MAPK8, RAB10, MAN2A1, WAC, KDM2A, MAGI2, SMAD6, FAF1, SNX13, HIF1A, PAFAH1B1, LRRK2, STAT3, CNOT1, RHOJ, DOCK8, LEPR, PRKDC, HAS1, PLXNA4, CREBBP, EPB41L3, IGF1, ARID5B, MAP3K8, XRCC5, RASA1, PSMA1, CLEC7A, KIT, GIGYF2, RUNX1, CAMK1D, PTPN14, FYN, PXDN, IL18R1, ASTN2, ATG7, HNRNPU, BCL11B, RERE, PDE4D, HNRNPA2B1
Column: mmc1.xlsx-ST_6-Unnamed_137
Caption: Multimedia component 1

Genes (85): FYN, CTBP2, SNX2, IQGAP2, MAPK1, PECAM1, PELI1, RAPGEF6, MLXIPL, DYRK1A, ANLN, CADM1, DOCK10, SMCHD1, TANC2, HTT, MBNL1, STX3, ROCK1, ZEB2, DISC1, PSEN1, WWTR1, MERTK, SIK3, TBCK, GIGYF2, RAP1A, ROR2, RAB7A, CPQ, HNRNPU, PAK2, FGD4, PPARG, SUZ12, XPO1, MAP2K1, CDC42SE2, CBFB, EZH2, ATP8B4, EDA, IGF1, CAMK1D, MAGI2, ACSL1, HECTD4, PTPN2, MAPK14, B2M, RHOBTB3, SIPA1L1, NSF, FABP4, BRCA1, CLEC2D, MYO9B, BCL2, EIF4G3, ALOX5, PRG4, ROCK2, GRB2, ATAD5, RPS6KA2, KYNU, CEP152, STAT3, FAM13A, KIT, IQSEC1, CR1, MAP3K8, PTPRB, PTPRS, SIK2, MANBA, CALCRL, USP9X, RASA1, XRCC5, CNOT1, HP1BP3, CLASP1
Column: mmc1.xlsx-ST_6-Unnamed_138
Caption: Multimedia component 1

Genes (78): ACVR1C, CLEC7A, CIT, PARP14, TCF12, ZFP36L1, CBL, SPRED1, BRCA2, STAT3, MAPKAP1, UVRAG, MAP3K2, CALCRL, MGAT5, RB1, XRCC5, DOCK2, STAT4, HTT, GRB2, CREBBP, EGFR, HIP1, DIP2B, NFE2L2, LRRK2, TANK, PIP4K2A, CR1, CADM2, ECE1, RNF144B, FERMT2, NCAPG2, MNAT1, IQGAP2, HP1BP3, EDA, DOCK10, IRS2, BCL11B, ROCK2, MAP2K1, FMNL2, PTK2B, PRKD1, NAMPT, MAPK14, STX3, ARID2, HERC1, FARP1, AP3B1, ADAMTSL1, SEMA3A, SNX9, PHACTR4, RAP1A, EML4, ATF6, PTPRF, IFI16, CPVL, HNRNPU, SNX6, RREB1, PIK3C2B, BCL6, EPC2, PABPC1, VCAN, MAPK1, TCF7L1, CUL3, MAGI2, EZH2, CHST11
Column: mmc1.xlsx-ST_6-Unnamed_139
Caption: Multimedia component 1

Genes (80): ZNF148, HIF1A, PPP2R5C, RBL1, PTPN2, IFI16, DEK, TCF7L2, UBR5, BRIP1, SDCCAG8, SPG11, CR1, RTN4, CLTC, SEMA3D, EMCN, CCDC88A, ATG7, CD96, HERC1, RERE, CDH19, ESR1, DISC1, MAP3K2, VEGFC, XRN1, PDE4B, SMAD6, ASH1L, CLASP1, PIP4K2A, FOXO1, CDH11, CTBP2, EGFR, NSD1, MARK3, BCAS3, EXT1, PPARG, DOCK10, CYRIB, FBXL5, NRXN1, PAK2, RB1, FAF1, PHIP, MAPK8, ZEB2, MLLT10, PHACTR1, LAMA4, CALCRL, PLCG2, LIPE, HTT, EZH2, APOLD1, MAPK1, CREBBP, OSMR, NFE2L2, PRKCB, ATF7IP, FNBP1, GRB2, MAPK14, ETS1, XRCC5, ADIPOQ, SYK, MSR1, LSM14A, SOS1, IKBKB, GHR, WWC1
Column: mmc1.xlsx-ST_6-Unnamed_140
Caption: Multimedia component 1

Genes (79): STX7, UBR2, GHR, ZFP36L1, RNGTT, NUS1, RAB10, PIK3C2A, CNOT1, IFI16, NFKB1, ATP2B1, RERE, TANC2, MAPK8, PRKCH, CUL3, ECE1, CHST11, FYN, MTSS1, SETX, HIF1A, LIMA1, DIP2B, MAPK14, CSGALNACT2, IL1R1, FNBP1, CLEC7A, FGD4, ZSWIM6, ETS1, PPP2R5C, ZFHX3, SEMA6A, ARHGAP11B, MAPKAP1, IGF1, LNPEP, PIAS1, USP25, PRKD1, SPON1, HSPG2, ADRA1A, FAM13B, PHACTR1, PRKCB, DIP2A, RIN3, IQGAP1, PLXNA2, SOS1, CREBBP, MERTK, EXT1, CDK5RAP2, DOCK2, RBL1, HERC1, ZEB2, MAP3K3, PARP14, CHL1, CDK19, IKBKB, ZNF609, ADAM10, NFATC3, RHOBTB3, WWOX, FERMT2, ASPM, PHIP, PRKCA, LYVE1, BUB1B, FAF1
Column: mmc1.xlsx-ST_6-Unnamed_141
Caption: Multimedia component 1

Genes (79): PAFAH1B1, ROCK1, PREX1, FRMD5, LEPR, CAB39, MAST2, RNGTT, LONP2, BCAS3, MGAT5, PRKCB, IRS2, PTPN14, PBX3, ACACB, MYCBP2, DISC1, FAM111A, SOX5, UBR5, ANO6, NFIC, MAPKAP1, EXT1, ZFP36L1, ATAD5, CSGALNACT2, AGBL4, IQGAP1, FGD4, MAP3K8, PSEN1, IRAK3, ETV6, CLTC, DOCK10, ATR, BMP2K, USP33, PRKCH, FYN, CELF1, ROR2, RASSF8, TANK, DEK, DNM2, ROCK2, IKBKB, MAPK8, RTN4, CDK5RAP2, STX8, SGK3, TCF7L1, IL1R1, CR1, MAP2K1, PTPRC, RAP1A, IGF1, ACTR2, SLIT3, CTDSPL2, ZFAND6, IQGAP2, FMNL2, FAM13B, AKAP12, SMAD1, ARID1A, HSPG2, NAIP, CHSY1, STAT3, ST6GAL1, NFKB1, HIP1
Column: mmc1.xlsx-ST_6-Unnamed_142
Caption: Multimedia component 1

Genes (84): FANCI, TCF7L2, KDM6A, TBCK, RB1, IQSEC1, PARVA, FNIP1, CDK15, DIP2A, DYRK1A, MELK, RPS6KC1, CYRIB, CTDSPL2, IQGAP1, SOS1, CLEC7A, SOD2, IL6ST, ZFP36L1, TSPAN5, UVRAG, ETS1, NOSTRIN, PRKD1, ATF7IP, USP25, ARIH1, PIP4K2A, IRAK3, ITCH, TBC1D5, PTK2B, PRKCH, PTPRB, NFKB1, IKZF1, RREB1, MAST2, ROCK1, RTN4, FOXK2, PDGFC, UBE2D3, PTPRC, PELI1, AGTPBP1, CNOT1, ARID2, CELF1, SLIT3, SBF2, SIK3, DOCK2, BCL2, APP, KIRREL3, CTBP2, CAMK1D, PPP1R12A, ASTN2, ZFHX3, WWTR1, VEGFC, MAPKAP1, JAK2, SGPP2, MAP3K3, LIPE, ACSL1, PRKDC, SMC4, PAK2, CUL3, LRBA, BACH1, NIPBL, SMCHD1, LPL, FGD4, LEPR, MS4A6A, MAPK1
Column: mmc1.xlsx-ST_6-Unnamed_143
Caption: Multimedia component 1

Genes (78): ADAM10, FYN, BCAS3, ASPH, MTSS1, RNF144B, CUL3, MLLT10, TTC7A, MAPK10, STAT3, ACACB, ASH1L, ACVR1C, MELK, SMC5, IRAK3, KCNIP2, MAOA, CAT, CTSB, ATP2B1, DNM2, PTPRC, SOX5, MAPK14, SOD2, MYO9B, SH2B3, FUS, PSEN1, JAK2, MAPK1, FER, PDE4B, SOS1, MBNL1, PIK3C2A, VKORC1L1, EDA, FNIP1, PRKD1, NCAM2, GIT2, FCHSD2, VAV3, LRRK2, FBXL5, YAP1, PHIP, ITSN1, ACO1, WWOX, RPS6KC1, CR1, ROCK1, CAPZA1, PTPN2, CHL1, DEK, SGK3, PLXNA4, ETV6, PPP2R5C, RAB31, RRM2, ALOX5, ASAP1, JARID2, TCF7L2, ACTN1, SKAP1, CNOT1, BARD1, CIT, NSD1, ROR2, PIP4K2A
Column: mmc1.xlsx-ST_6-Unnamed_144
Caption: Multimedia component 1

Genes (74): ATXN2, DIP2B, CTBP2, CLASP1, DIP2A, YAP1, LIMS1, GIT2, FMN1, DYRK1A, STAT3, RSRC1, NFATC3, SMAD6, SLC11A1, ATR, FBXO11, RAB7A, NCOR2, ADAMTSL1, ASTN2, EHMT1, RRM2, CAPZB, PELI1, EYA2, AGBL4, ADAM12, GIGYF2, TBCK, PIAS1, MLXIPL, ROR2, ITCH, RBPJ, LYVE1, MAPK14, AOAH, GRB2, NAIP, PPARG, PTK2B, FRMD5, SLIT3, AKAP12, STAT4, LDLRAD4, NSF, SMG1, NRXN1, NCAPG2, SKAP1, MAPK8, DOCK5, SIK3, KIT, CGNL1, PIP4K2A, KATNBL1, ANKRD11, USP33, ASPM, BAZ1A, CYRIB, IKZF1, SAMHD1, ACSL1, JARID2, PRKCB, SH3PXD2B, CRIM1, UBAC2, CR1, ADAMTS12
Column: mmc1.xlsx-ST_6-Unnamed_145
Caption: Multimedia component 1

Genes (79): PIK3R5, PAFAH1B1, MNAT1, RSRC1, ASTN2, SAMHD1, TCF7L2, KIRREL3, TANC2, EDA, SIPA1L3, PHACTR2, GRB2, JAK2, FCHSD2, ZBTB7C, CLEC7A, BACH1, ADIPOQ, ACVR1C, EXT1, EIF4G3, MSR1, PRKCB, PRKCH, ADAMTS12, ARHGAP15, MDFIC, KDM2A, CDH11, USP9X, DPYD, ZNF536, BIRC6, BCL2, STAT3, PTPRF, MAPKAP1, ATAD5, DYRK1A, FKBP5, RAP1A, STARD13, RUNX1, PABPC1, ATG7, NRXN3, SIK3, MTDH, ELK3, FER, SETX, STAT4, ANK3, MYCBP2, CREBBP, KDM6A, LRRK2, KYNU, SPG11, DISC1, NIPBL, ACACA, SMYD3, NFATC3, MAN2A1, HTT, MAPK8, EPB41L4A, PDGFC, MBNL1, CBFB, ANLN, PTPN2, SSH2, CUL3, DNAJC13, FABP4, APP
Column: mmc1.xlsx-ST_6-Unnamed_146
Caption: Multimedia component 1

Genes (76): YAP1, CALCRL, BARD1, PHACTR4, MAPKAP1, RBPJ, RERE, ATM, MTSS1, DOCK2, PAK2, ACSL1, JARID2, DNM2, TACC3, HP1BP3, NFIC, FNIP1, PRKCH, DIP2A, ASAP1, EGFR, DYRK1A, SH2B3, MID1, IKBKB, SAMSN1, AGBL4, POU2F1, CNOT1, RB1, SPRED1, PTPRC, LEPR, HTT, PARP4, HMCN1, ECE1, VMP1, ADIPOQ, LSM14A, AP3B1, LDLRAD4, STAT3, KHDRBS1, FMN1, MAP2K1, SRGAP2, PRKCA, TCF7L1, LCOR, WWC1, FERMT2, NSD1, ATF6, CHL1, CBL, EHMT1, BRCA1, SAMHD1, RAB10, BMP2K, DISC1, PIP4K2A, ASAP2, BCL6, PARVA, CTBP2, MTMR3, KDM3B, FLRT2, FER, SLC11A1, MAST2, ELF2, NCOR1
Column: mmc1.xlsx-ST_6-Unnamed_147
Caption: Multimedia component 1

Genes (79): PLXNA4, ETV6, MYO5A, SSH2, LARP4B, SGK3, PRKCA, ADIPOR2, IKBKB, APOLD1, IQGAP1, COLEC12, DOCK2, EIF4G3, CDK5RAP2, EPC2, PPP3R1, ATP2B1, RAP1A, KDM2A, FRMD5, WWOX, FER, SLC24A3, ACVR1C, GHR, PARP14, SAMSN1, VPS13B, NIPBL, NSMCE2, TAOK1, LDLRAD4, COL4A1, STARD13, PIK3R5, ADRA1A, HTT, SYK, BRCA2, PCCA, EXT1, BIRC6, FRMD6, PIK3C2A, WWC1, ITLN1, PRKCB, EHMT1, DOCK5, MCU, SNX13, MAP2K1, DNAJC13, PTPRC, CCNH, MELK, SLC11A1, SKAP1, B2M, LRRK2, RGL1, NRXN1, IL6ST, PELI1, DOCK11, MAP3K3, VEGFC, PFKFB3, MTDH, CUL3, AGBL4, RHOBTB3, MERTK, GATAD2B, ANO6, KDM6A, RNF213, EGFR
Column: mmc1.xlsx-ST_6-Unnamed_148
Caption: Multimedia component 1

Genes (74): KIRREL3, BNC2, AGBL4, KIF11, PDGFC, EZH2, MGAT5, ADRA1A, SMCHD1, RB1, ROCK2, DNM2, HECW2, CTIF, IQGAP1, NSD1, JAK2, LRRK2, HIF1A, ARHGAP11B, KDM3B, NCOR1, EDA, IGF1, BCL11B, KIT, EPC2, ZBTB20, STIM1, PPP3R1, SAMHD1, CELF1, SNX6, VPS13C, ARID5B, PLIN5, ELF2, ST6GAL1, CHSY1, MAPK1, EIF4G3, ADAM10, BRIP1, PHACTR4, PBX3, MAN2A1, ANGPTL4, PPARG, GIGYF2, ACER3, RNF149, FER, NCAPG2, WWOX, PRIM2, AP2A2, DEK, CR1, MMS22L, IL6ST, SGMS1, MARK3, ATRN, MAP3K3, ELK3, BRCA1, TBC1D5, HECTD1, IRAK3, CYRIB, SGK3, PRKCH, ADAMTS12, NUS1
Column: mmc1.xlsx-ST_6-Unnamed_149
Caption: Multimedia component 1

Genes (79): PAK2, MAPK1, STX7, RTN4, VTI1A, CHSY1, SETX, PTPRC, DOCK11, HECTD4, IRAK3, FCHSD2, CIT, KIT, SRSF4, ANO6, RCSD1, ABCA1, PPP6R2, ANGPTL4, FER, CTSB, PI4KA, NABP1, ATG7, LEPR, IQSEC1, SOS2, ECE1, MAPK14, BRCA2, ADIPOQ, FLRT2, BIRC6, ARID1A, ITCH, PRKD1, PPP2R5A, HIVEP3, PAG1, NFATC3, STAT4, KDM6A, NIPBL, BCL2, VPS13C, PDE3B, PRKCA, SIPA1L1, PRKDC, SH2B3, SGMS1, EPC2, AKAP12, LGR4, MAP2K1, WWTR1, IL18R1, MSR1, LSM14A, KNTC1, CCND3, FAF1, BRWD1, ARIH1, PELI1, FMN1, RAB31, FABP4, ELF2, DIP2A, PTPRF, CREBBP, PNPLA2, LARP4B, NSF, EZH2, MAGI2, EGFR
Column: mmc1.xlsx-ST_6-Unnamed_150
Caption: Multimedia component 1

Genes (73): STARD13, ITCH, SMCHD1, LMNB1, MAPK14, NSD1, EGFR, MAP2K1, PSEN1, PIK3R5, DIP2B, ATP8B4, ROR2, HERC1, KHDRBS1, PRKAR2B, ARID2, ASPH, BRIP1, FERMT2, ANO6, FRMD6, PHIP, CD247, NIPBL, ITGA9, RIN3, MAP3K2, LIMS1, HPGDS, APP, STX3, STX8, STRN3, KIT, NFE2L2, SPRED1, LRRK2, SRGAP2, CTBP2, BCL6, PTPRS, EDA, BRCA1, HIF1A, DNM2, SLC11A1, MARK3, ADIPOR2, PPARG, PARP14, FAF1, PPP6R3, BCL2, SH2B3, RUNX1, SOS1, EMB, IRS2, PABPC1, FANCI, CLASP1, XPO1, PSMA1, MAPK1, ATG7, BUB1B, EZH2, MERTK, JAK2, IL6ST, MTSS1, ACTR2
Column: mmc1.xlsx-ST_6-Unnamed_151
Caption: Multimedia component 1

Genes (70): PREX1, KLHL2, EGFR, NUS1, KALRN, STIM1, DYRK1A, NFE2L2, CD96, KIT, PELI1, FAM111A, SLA, BRCA2, MAPKAP1, HTT, RERE, SYK, EPB41L3, PUM1, STX8, HECW2, NFKB1, ROCK2, FER, MCU, PAK2, LDLRAD4, PIAS1, HAS1, GHR, LPL, FAF1, CAB39, CD163, ATXN2, FBXL5, LRRK2, MGAT5, ROCK1, MAPK14, JAK2, NAIP, SMG1, CLTC, SIPA1L1, NSMCE2, PTK2B, USP33, DISC1, XRCC5, CTSB, FERMT2, ASPH, TBC1D5, CTDSPL2, PKN2, BCL6, ELF2, MTSS1, HNRNPU, AGTPBP1, ASAP1, MAPK1, KCNIP2, SLC11A1, ASH1L, ARID5B, BUB1B, RPS6KA3
Column: mmc1.xlsx-ST_6-Unnamed_152
Caption: Multimedia component 1

Genes (69): HECTD1, ROCK2, DISC1, NFKB1, DOCK5, RAB7A, MAPKAP1, DOCK2, PRIM2, LRRK2, ALOX5, RASA1, NUS1, MYRIP, FANCI, TAB2, XRN1, MAOA, UBAC2, PXDN, IGF1, HAS1, PRKD1, NAIP, SAMHD1, SIK3, DIP2B, CDC42SE2, FAM111A, MAGI2, LDLRAD4, ZFAND6, PAFAH1B1, FNIP1, HIF1A, MAPK14, SYK, CAMK1D, MNAT1, LSM14A, COL4A2, PARP14, SIK2, STX3, CUL3, ABCA1, EZH2, PHIP, ASTN2, LARP4B, MVB12B, PDGFC, SUZ12, BCL2, EDA, SNX6, KIT, MS4A6A, SMG1, EMB, PPP3R1, IFI16, L3MBTL4, CNOT1, HIVEP3, CAB39, ASPM, BRIP1, PIK3R5
Column: mmc1.xlsx-ST_6-Unnamed_153
Caption: Multimedia component 1

Genes (67): CAMK1D, PREX1, IGF1, ITGA9, SETX, RNF111, CR1, POU2F1, PSEN1, FARP1, SOD2, TAB2, FBXL5, ATAD5, TBC1D14, SNX9, ZFP36L1, MAPK8, BCL6, LRRK2, ZEB2, ELK3, FOXK2, LSAMP, ETV6, SNX6, RAP1A, DISC1, MYCBP2, UBAC2, MYO9B, MAN2A1, MTSS1, SPPL3, PDGFC, LSM14A, EPB41L3, ROCK2, CHST11, DEK, MTHFD1L, DAAM1, RAB31, AKAP10, VMP1, CHL1, PAK2, LDLRAD4, IQSEC1, LRRFIP1, IL1R1, HNRNPU, DOCK2, RPS6KA3, PHKB, FANCI, EGFR, IL6ST, EHMT1, IKBKB, MID1, CBFB, CAT, MELK, RTN4, ANLN, PBX3
Column: mmc1.xlsx-ST_6-Unnamed_154
Caption: Multimedia component 1

Genes (67): SOS1, UBE2K, UBE2D3, LRRK2, FBXO11, COL4A1, KALRN, IQGAP1, PBX3, CYRIB, CREBBP, IRS2, ABCA1, PIAS1, RBPJ, SLC1A3, AP3B1, CBL, PTK2B, LSM14A, TAOK1, PFKFB3, PARP14, DENND1A, FAR1, COL4A2, HIF1A, FNIP1, NCAPG2, HAS1, ROCK2, EIF4G3, DOCK2, FLRT2, MAP2K1, NAIP, FUS, CAPZA1, RBFOX1, SPTLC2, MAPKAP1, ESR1, BCAS3, CCNH, LEPR, SPPL3, EZH2, MACF1, PPP3R1, CLEC2D, MTDH, MAGI2, SOD2, ATF6, CBFB, RB1, SH2B3, RTN4, ITIH5, TBL1XR1, ZNF207, FRMD5, PDE4B, RBM47, NFKBIZ, XPO1, PRKDC
Column: mmc1.xlsx-ST_6-Unnamed_155
Caption: Multimedia component 1

Genes (72): KIRREL3, MLXIPL, NFE2L2, TAOK3, CAPZB, DECR1, USP15, BCAS3, MAP2K1, PTPN2, PDGFC, PLXNA4, L3MBTL4, ETV6, SPTLC2, PDS5A, PELI1, FMN1, FKBP5, FERMT2, CTIF, NCOR2, CTBP2, GIGYF2, UBAC2, WWTR1, ROR2, PSEN1, SRPK2, MARK3, HNRNPU, ROCK1, MLLT10, MAP3K3, GATAD2B, RUNX1, PRIM2, SLC39A8, SNX9, DOCK10, FOXK2, CCDC88A, FRMD6, FCHSD2, ELF2, CBL, MAN1A1, PPARG, LAMA4, COL4A2, WWC1, ZFP36L1, IRAK3, LSM14A, MAPK1, SOS1, ATP2B1, SNX6, HIF1A, HIP1, PIK3R5, DENND4C, STK38L, FAR2, APBB1IP, PHACTR4, MMRN1, ACTR2, FARP1, RBPJ, MELK, UBE2D3
Column: mmc1.xlsx-ST_6-Unnamed_156
Caption: Multimedia component 1

Genes (70): LRRFIP1, EPC2, GRB2, FABP4, PTK2B, DHRS3, CCDC14, MAGI2, F13A1, USP9X, IL1R1, PAFAH1B1, ETS1, SSH2, NCOR2, SPRED1, PDS5B, MAP3K3, PPARG, FUS, MAPK8, PRKD1, FOXO1, ATR, STRN3, TBC1D5, ARHGAP11B, RUNX1, CHSY1, RBPJ, LIMA1, PPP2R1B, MAN2A1, ZNF609, TBC1D1, ACTN1, ITCH, RAP1A, TBCK, USP33, MAPK1, CTDSPL2, DGKD, MERTK, MAN1A1, FNIP1, MPP7, PHACTR1, FBXL5, HECW2, NRXN1, UBE2K, PRKDC, CBFB, MNAT1, ESR1, AGTPBP1, PHIP, GIGYF2, NIPBL, SRPK2, TANK, NUS1, HIP1, RREB1, PKN2, WWOX, CDK5RAP2, ARID1A, UBR2
Column: mmc1.xlsx-ST_6-Unnamed_157
Caption: Multimedia component 1

Genes (74): CUL3, CCDC88A, MERTK, SUCLG2, NAMPT, MAST2, MAGI2, UBR3, GHR, FABP4, JAK2, ARID2, CYRIB, TBCK, HERC1, MYCBP2, GIGYF2, SETX, RGL1, YAP1, MGAT5, HNRNPA2B1, UVRAG, MAPK14, FERMT2, FBXO11, MACF1, SSH2, PHKB, NUS1, BCAS3, PRKD1, SYK, PPP3R1, MSR1, PTPRF, PREX1, CBL, PAK2, PIAS1, ABHD5, ESR1, MAPK1, SIPA1L1, RAPGEF6, USP15, NRXN3, SLIT3, STX8, XRCC5, ADAMTSL1, FNBP1, PAFAH1B1, PTPN2, HIVEP3, ANLN, MANBA, FUS, EXOC4, ROR2, PABPC1, PSMA1, ECE1, CALCRL, PSEN1, NFAT5, ATRN, POLA1, VPS13C, ARHGAP18, NFATC3, CELF1, DNM2, GATAD2B
Column: mmc1.xlsx-ST_6-Unnamed_158
Caption: Multimedia component 1

Genes (74): FOXO1, MAPK14, CCM2, MGAT5, GIGYF2, PPP6R2, RNF149, STAT3, HNRNPH1, NRP2, UBE2K, CDK5RAP2, DOCK8, ROR2, USP24, AP3B1, CLEC7A, PCOLCE2, FYN, ADIPOQ, PBX3, MYO1F, BIRC6, RB1, PUM2, PRKDC, PTPRS, FMN1, FKBP5, MMRN1, USP9X, PARP14, TCF7L2, MRC1, JARID2, NFE2L2, HIP1, ZEB2, NFIC, SUCLG2, TBXAS1, EZH2, MAPKAP1, ITGA9, GATAD2B, PRKCA, PTGER3, ARID1A, CGNL1, FABP4, FERMT2, SLC11A1, CDH11, GRB2, GTF2I, XRCC5, PIAS1, PIK3R5, POLQ, ANK3, ADK, IFI16, DGKD, SPRED1, MTSS1, MAP2K1, TAB2, OSMR, PARVA, ASH1L, PTK2B, PAFAH1B1, ACACB, EXT1
Column: mmc1.xlsx-ST_6-Unnamed_159
Caption: Multimedia component 1

Genes (73): UBR2, DYRK1A, FERMT2, MAPKAP1, PDE4B, TAB2, STARD13, MPP7, HSPG2, NAIP, ASH1L, PPP6R3, BCAS3, RERE, USP15, PRKD1, MERTK, GHR, SP3, RAP1A, PTPN2, MS4A6A, KALRN, POU2F1, MVB12B, PPP1R12A, ARHGAP11B, TAOK1, IGF1, CELF1, ASPM, HERC1, NRXN1, ZBTB20, PIK3R5, MAP3K2, EMCN, DNAJC5, PSEN1, MRC1, GIGYF2, CDK5RAP2, PPARG, PCM1, CHL1, BRCA1, RRAS2, ACSL1, HP1BP3, FNIP1, RBL1, USP25, SIPA1L1, PUM1, SYK, KDM2A, PTPRE, PRKDC, NCAPG2, NIPBL, FOXO1, CRIM1, FAF1, IQGAP2, ZEB2, IKBKB, ANO6, HNRNPA2B1, PHACTR1, PLXNA4, XRN1, CLTC, PAK2
Column: mmc1.xlsx-ST_6-Unnamed_160
Caption: Multimedia component 1

Genes (70): PSEN1, FER, GHR, TBC1D1, PPARG, NRXN1, RIN3, IQGAP1, MSR1, IFI16, PARP14, USP9X, PRKCA, PPP2R5A, ARHGAP18, PHIP, PRKDC, CNOT1, PHACTR4, EXT1, HECTD1, ABCA1, RNF111, ACVR1C, ASPH, PPP3R1, MAP3K3, SPPL3, TAOK1, FANCI, EDA, PDGFC, CIT, PELI1, KDM3B, BRCA2, LAMA4, FOXO1, PRKD1, NSD1, L3MBTL4, SOD2, PIP4K2A, PKN2, RALGAPA2, NFAT5, NIPBL, HNRNPH1, SPRED1, CELF1, ROR2, ATAD2, ZEB2, MVB12B, RTN4, RAP1A, RAPGEF6, USP33, HTT, TAOK3, ZSWIM6, PTBP3, KIRREL3, MYO9B, IL6ST, HECTD4, HIP1, FOXK2, ASPM, DNM2
Column: mmc1.xlsx-ST_6-Unnamed_161
Caption: Multimedia component 1

Genes (68): PPP2R5C, PPP3R1, EPC2, PRKCA, ATAD5, TTC7A, IGF1, PTPRF, ROCK1, LDB2, CIT, PTK2B, NSD1, STRN3, PRKDC, PPP1R12A, MTSS1, PRIM2, ROR2, HERC1, NRP2, BRIP1, ARID1A, GHR, DOCK8, PHACTR4, ROCK2, GATAD2B, ABHD5, KIT, IFI16, ADIPOQ, RNF115, LGR4, ITCH, IKBKB, LRRFIP1, PRKAR2B, HMCN1, BMP2K, ZFAND6, FBXL5, NCAM2, RASGRP3, STAT3, PREX1, KDM6A, SGPP2, CR1, HP1BP3, ACTR2, MYO5A, MYO9B, SLC1A3, ATXN2, XRCC5, NSF, UVRAG, TAOK3, RBM47, PSEN1, RB1, PDE4B, CLASP1, MAP3K8, SLIT3, NCAPG2, SYK
Column: mmc1.xlsx-ST_6-Unnamed_162
Caption: Multimedia component 1

Genes (71): HNRNPA2B1, RRAS2, PDGFC, IQGAP1, NCOR2, KHDRBS1, ITIH5, RCAN2, RNF13, RBPJ, XRN1, IKBKB, RAB10, TTC7A, CREBBP, UBE2K, NCAPG2, PELI1, PUM1, ST6GAL1, IL6ST, ROCK1, JAK2, PRKDC, MAPK1, PTPN2, TAB2, PRKCB, DYRK1A, CAMK1D, GTF2I, AGTPBP1, CDK15, RTN4, PABPC1, EZH2, PHIP, SOS1, MACF1, ATF6, STX3, MYO5A, ACSL1, PSEN1, PRKCA, RELN, LIMS1, NSMCE2, ACACB, CLTC, RERE, WWTR1, ZFP36L1, ABCA1, CNTRL, PTK2B, NRXN1, PPP6R2, BCL2, HTT, GIGYF2, SBF2, ANO6, ARID2, SOD2, PTPRE, NAIP, FNIP1, IRS2, WWC1, STARD13
Column: mmc1.xlsx-ST_6-Unnamed_163
Caption: Multimedia component 1

Paper: PMC10770621 (part 6 of 11)
